Paper: PMC9160005
Gene lists read by software from the paper's tables and supplementary files (Rummagene). Names were converted to human gene symbols, whatever the organism studied; row order is not kept.

Column: 41598_2022_13127_MOESM5_ESM.docx-0-Area
Caption: month- old data sets were reported previously7 and these are summarised in Supplementary Table **S2**  Supplementary Table S2
Genes (5): CA1, CA3, CA4, ERMAP, SLC25A3
